Paper: PMC7482506
Gene lists read by software from the paper's tables and supplementary files (Rummagene). Names were converted to human gene symbols, whatever the organism studied; row order is not kept.

Column: medscimonit-26-e925289.nxml--Description
Caption: to be significantly correlated with diverse immune markers in different immune cells in HCC (**Table 2**)  Correlation analysis between CDK1, CCNB1, CCNB2, and related immune markersCorTAMCD68IL10MonocyteCD115M1 MacrophageROSM2 MacrophageVSIG4CSF1RDCsCD1CNRP1NeutrophilsITGAMCD59Th1STAT1TBX21CD4IFNGTh2STAT6CXCR4CCR4TregCCR8STAT5BTGFB1NKsKIR2DL1KIR2DS4B cellCD79AKRT20T-cell exhaustionCTLA4TIM-3LAG3GZMBPDL1
Genes (28): CCR4, CCR8, CD1C, CD274, CD4, CD59, CD68, CD79A, CSF1R, CTLA4, CXCR4, GZMB, IFNG, IL10, ITGAM, KIR2DL1, KIR2DS4, KRT20, LAG3, NRP1, ROS1, STAT1, STAT5B, STAT6, STIM1, TBX21, TGFB1, VSIG4
